Source: Rummagene, which extracts columns of genes from supplementary tables. Genes are given as human symbols even where the study used another organism, and not in the table's order.

Genes (6): PTGDS, PTGER1, PTGIS, PTGER3, ALOX5, AKR1B1
Column: 12876_2022_2311_MOESM1_ESM.docx-0-Gene
Caption: Primers were designed, synthesized and quality controlled by Primerdesign Ltd., Additional file **1**  Additional file 1.Supplementary study data

Paper: PMC9097415
